Paper: PMC8269223
Source: Rummagene, which extracts columns of genes from supplementary tables. Genes are given as human symbols even where the study used another organism, and not in the table's order.

Column: msystems.00336-21-sd001.xlsx-Proteins-Unnamed_2; msystems.00336-21-sd001.xlsx-Proteins-Unnamed_3
Genes (248): AIM2, ARF6, ATF1, ATF2, ATF4, BCL3, BIRC2, CALCOCO2, CASP1, CASP4, CASP5, CASP8, CCL1, CCL11, CCL13, CCL15, CCL17, CCL18, CCL19, CCL2, CCL20, CCL22, CCL3, CCL4, CCL5, CCL7, CCL8, CD14, CEBPA, CEBPB, CEBPE, CFLAR, CREB1, CSF1, CSF2, CSF3, CX3CL1, CXCL1, CXCL10, CXCL11, CXCL12, CXCL13, CXCL14, CXCL2, CXCL3, CXCL5, CXCL6, CXCL8, CXCL9, CYLD, DDIT3, DHX9, EBI3, ECSIT, EIF2AK2, EIF2S1, ELF4, ELK1, ELK4, FADD, FASLG, FOS, FOSL1, FOSL2, FOXO3, FOXO4, GSDMD, GSDME, HIF1A, IFIH1, IFNA1, IFNA10, IFNA13, IFNA14, IFNA16, IFNA17, IFNA2, IFNA21, IFNA4, IFNA5, IFNA6, IFNA7, IFNA8, IFNAR1, IFNAR2, IFNB1, IFNE, IFNG, IFNGR1, IFNGR2, IFNK, IFNL1, IFNL2, IFNL3, IFNL4, IFNLR1, IFNW1, IKBIP, IKBKG, IL10, IL10RB, IL11, IL12A, IL12B, IL13, IL15, IL17A, IL17C, IL17F, IL18, IL19, IL1A, IL1B, IL1RN, IL2, IL20, IL21, IL22, IL23A, IL24, IL27, IL3, IL31, IL32, IL36A, IL4, IL5, IL6, IL9, IRAK1, IRAK2, IRAK3, IRAK4, IRF3, IRF5, IRF7, IRF9, ITCH, JAK1, JAK2, JUN, JUNB, JUND, KITLG, LBP, LIF, LTA, LTB, LY96, MAL, MAP2K1, MAP2K2, MAP2K3, MAP2K4, MAP2K6, MAP2K7, MAP3K8, MAPK1, MAPK10, MAPK3, MAPK8, MAPK9, MAVS, MEX3C, MITF, MKNK1, MKNK2, MLKL, MUL1, MYC, NAIP, NLRC4, NLRP6, NLRP7, OSM, OTUD5, OTULIN, PELI1, PELI2, PELI3, PIN1, RBCK1, RIGI, RIPK1, RIPK3, RNF11, RNF123, RNF31, RPS6KA4, RPS6KA5, SARM1, SCIMP, SHARPIN, SIGIRR, SMAD2, SMAD3, SOCS1, SP1, SRF, STAT1, STAT2, STAT3, STING1, TAB1, TAB2, TAB3, TANK, TAX1BP1, TBK1, TGFB1, TGFB2, TGFB3, TICAM1, TLR1, TLR10, TLR2, TLR3, TLR4, TLR5, TLR6, TLR7, TLR8, TLR9, TNF, TNFAIP3, TNFSF10, TNFSF11, TNFSF13B, TNFSF14, TNFSF15, TNFSF8, TNIP2, TOLLIP, TRAF1, TRAF2, TRAF3, TRAF5, TRAF6, TRIM25, TRIM31, TRIM32, TRIM4, TRIM56, TRIM65, TYK2, UBAC1, XCL1, ZBP1

Column: msystems.00336-21-sd001.xlsx-Proteins-Unnamed_9
Genes (292): AIM2, ANKRD42, ARF6, ATF1, ATF2, ATF4, BCL3, BIRC2, BIRC3, BTRC, CALCOCO2, CASP1, CASP4, CASP5, CASP8, CCL1, CCL11, CCL13, CCL15, CCL17, CCL18, CCL19, CCL2, CCL20, CCL21, CCL22, CCL3, CCL4, CCL5, CCL7, CCL8, CD14, CEBPA, CEBPB, CEBPE, CFLAR, CGAS, CHUK, CREB1, CSF1, CSF2, CSF3, CX3CL1, CXCL1, CXCL10, CXCL11, CXCL12, CXCL13, CXCL14, CXCL2, CXCL3, CXCL5, CXCL6, CXCL8, CXCL9, CYLD, DDIT3, DHX9, EBI3, ECSIT, EIF2AK2, EIF2S1, ELF4, ELK1, ELK4, FADD, FASLG, FBXW11, FOS, FOSL1, FOSL2, FOXO3, FOXO4, GSDMD, GSDME, HIF1A, IFIH1, IFNA1, IFNA10, IFNA13, IFNA14, IFNA16, IFNA17, IFNA2, IFNA21, IFNA4, IFNA5, IFNA6, IFNA7, IFNA8, IFNAR1, IFNAR2, IFNB1, IFNE, IFNG, IFNGR1, IFNGR2, IFNK, IFNL1, IFNL2, IFNL3, IFNL4, IFNLR1, IFNW1, IKBIP, IKBKB, IKBKE, IKBKG, IL10, IL10RB, IL11, IL12A, IL12B, IL13, IL15, IL17A, IL17C, IL17F, IL18, IL19, IL1A, IL1B, IL1RN, IL2, IL20, IL21, IL22, IL23A, IL24, IL27, IL3, IL31, IL32, IL33R, IL36A, IL4, IL5, IL6, IL9, IRAK1, IRAK2, IRAK3, IRAK4, IRF3, IRF5, IRF7, IRF9, ITCH, JAK1, JAK2, JUN, JUNB, JUND, KITLG, LBP, LIF, LTA, LTB, LY96, MAP2K1, MAP2K2, MAP2K3, MAP2K4, MAP2K6, MAP2K7, MAP3K7, MAP3K8, MAPK1, MAPK10, MAPK11, MAPK12, MAPK13, MAPK14, MAPK3, MAPK8, MAPK9, MAPKAPK2, MAPKAPK3, MAVS, MEX3C, MITF, MKNK1, MKNK2, MLKL, MUL1, MYC, MYD88, NAIP, NFATC1, NFATC2, NFKB1, NFKB2, NFKBIA, NFKBIB, NFKBID, NFKBIE, NFKBIZ, NLRC4, NLRP1, NLRP6, NLRP7, OSM, OTUD5, OTULIN, PELI1, PELI2, PELI3, PIK3AP1, PIN1, PYCARD, RBCK1, REL, RELA, RELB, RIGI, RIPK1, RIPK3, RNF11, RNF123, RNF135, RNF31, RPS6KA4, RPS6KA5, SARM1, SCIMP, SHARPIN, SIGIRR, SMAD2, SMAD3, SOCS1, SP1, SQSTM1, SRF, STAT1, STAT2, STAT3, STING1, TAB1, TAB2, TAB3, TANK, TAX1BP1, TBK1, TGFB1, TGFB2, TGFB3, TICAM1, TICAM2, TIRAP, TLR1, TLR10, TLR2, TLR3, TLR4, TLR5, TLR6, TLR7, TLR8, TLR9, TNF, TNFAIP3, TNFSF10, TNFSF11, TNFSF13B, TNFSF14, TNFSF15, TNFSF8, TNIP1, TNIP2, TOLLIP, TRAF1, TRAF2, TRAF3, TRAF5, TRAF6, TRIM25, TRIM31, TRIM32, TRIM4, TRIM56, TRIM65, TYK2, UBAC1, UBE2D1, UBE2D2, UBE2D3, UBE2D4, UBE2L3, UBE2N, UBE2V1, XCL1, ZBP1

Column: msystems.00336-21-sd001.xlsx-Interactions-Unnamed_3
Genes (164): AIM2, ARF6, ATF1, ATF2, ATF4, BCL3, BIRC2, CALCOCO2, CASP1, CASP4, CASP5, CASP8, CD14, CEBPA, CEBPB, CEBPE, CFLAR, CREB1, CYLD, DDIT3, DHX9, ECSIT, EIF2AK2, EIF2S1, ELF4, ELK1, ELK4, FADD, FOS, FOSL1, FOSL2, FOXO3, FOXO4, GSDMD, GSDME, HIF1A, IFIH1, IFNA1, IFNA10, IFNA13, IFNA14, IFNA16, IFNA17, IFNA2, IFNA21, IFNA4, IFNA5, IFNA6, IFNA7, IFNA8, IFNAR1, IFNAR2, IFNB1, IFNE, IFNG, IFNGR1, IFNGR2, IFNK, IFNL1, IFNL2, IFNL3, IFNL4, IFNLR1, IFNW1, IKBIP, IKBKG, IL10RB, IRAK1, IRAK2, IRAK3, IRAK4, IRF3, IRF5, IRF6, IRF7, IRF9, ITCH, JAK1, JAK2, JUN, JUNB, JUND, LBP, LY96, MAL, MAP2K1, MAP2K2, MAP2K3, MAP2K4, MAP2K6, MAP2K7, MAP3K8, MAPK1, MAPK10, MAPK3, MAPK8, MAPK9, MAVS, MEX3C, MITF, MLKL, MUL1, MYC, NAIP, NLRC4, NLRP6, NLRP7, OTUD5, OTULIN, PELI1, PELI2, PIN1, RBCK1, RIGI, RIPK1, RIPK3, RNF123, RNF31, RPS6KA4, RPS6KA5, SARM1, SCIMP, SHARPIN, SIGIRR, SMAD2, SMAD3, SOCS1, SP1, SRF, STAT1, STAT2, STAT3, STING1, TAB1, TAB2, TAB3, TANK, TAX1BP1, TBK1, TICAM1, TLR1, TLR10, TLR2, TLR3, TLR4, TLR5, TLR6, TLR7, TLR8, TLR9, TNFAIP3, TNIP2, TOLLIP, TRAF1, TRAF3, TRAF6, TRIM25, TRIM31, TRIM32, TRIM4, TRIM56, TRIM65, TYK2, ZBP1

Column: msystems.00336-21-sd001.xlsx-Interactions-Unnamed_11
Genes (241): AIM2, ARF6, ATF1, ATF2, ATF4, BCL3, BIRC2, CALCOCO2, CASP1, CASP4, CASP5, CASP8, CCL1, CCL11, CCL13, CCL15, CCL17, CCL18, CCL19, CCL2, CCL20, CCL22, CCL3, CCL4, CCL5, CCL7, CCL8, CD14, CEBPA, CEBPB, CEBPE, CFLAR, CREB1, CSF1, CSF2, CSF3, CX3CL1, CXCL1, CXCL10, CXCL11, CXCL12, CXCL13, CXCL14, CXCL2, CXCL3, CXCL5, CXCL6, CXCL8, CXCL9, CYLD, DDIT3, DHX9, EBI3, ECSIT, EIF2AK2, EIF2S1, ELF4, ELK1, ELK4, FADD, FASLG, FOS, FOSL1, FOSL2, FOXO3, FOXO4, GSDMD, GSDME, HIF1A, IFIH1, IFNA1, IFNA10, IFNA13, IFNA14, IFNA16, IFNA17, IFNA2, IFNA21, IFNA4, IFNA5, IFNA6, IFNA7, IFNA8, IFNAR1, IFNAR2, IFNB1, IFNE, IFNG, IFNGR1, IFNGR2, IFNK, IFNL1, IFNL2, IFNL3, IFNL4, IFNLR1, IFNW1, IKBKG, IL10, IL10RB, IL11, IL12A, IL12B, IL13, IL15, IL17A, IL17C, IL17F, IL18, IL19, IL1A, IL1B, IL1RN, IL2, IL20, IL21, IL22, IL23A, IL24, IL27, IL3, IL31, IL32, IL36A, IL4, IL5, IL6, IL9, IRAK1, IRAK2, IRAK3, IRAK4, IRF3, IRF5, IRF6, IRF7, IRF9, ITCH, JAK1, JAK2, JUN, JUNB, JUND, KITLG, LBP, LIF, LTA, LTB, LY96, MAL, MAP2K1, MAP2K2, MAP2K3, MAP2K4, MAP2K6, MAP2K7, MAP3K8, MAPK1, MAPK10, MAPK3, MAPK8, MAPK9, MAVS, MEX3C, MITF, MKNK1, MKNK2, MLKL, MUL1, MYC, NAIP, NLRC4, NLRP6, NLRP7, OSM, OTUD5, PELI1, PELI2, PELI3, RBCK1, RIGI, RIPK1, RIPK3, RNF11, RNF123, RNF31, RPS6KA4, RPS6KA5, SARM1, SHARPIN, SIGIRR, SMAD2, SMAD3, SOCS1, SP1, SRF, STAT1, STAT2, STAT3, STING1, TAB2, TAB3, TANK, TAX1BP1, TBK1, TGFB1, TGFB2, TGFB3, TICAM1, TLR1, TLR10, TLR2, TLR3, TLR4, TLR5, TLR6, TLR7, TLR8, TLR9, TNF, TNFAIP3, TNFSF10, TNFSF11, TNFSF13B, TNFSF14, TNFSF15, TNFSF8, TNIP2, TRAF1, TRAF2, TRAF3, TRAF5, TRAF6, TRIM25, TRIM31, TRIM32, TRIM65, TYK2, UBAC1, XCL1, ZBP1
